Source: Rummagene, which extracts columns of genes from supplementary tables. Genes are given as human symbols even where the study used another organism, and not in the table's order.

Genes (8): HTRA2 GIGYF2 LRRK2 UCHL1 DNAJC13 VPS35 EIF4G1 SNCA
Column: fnins-12-00612.nxml--Locus
Caption: Table **3**  Susceptibility factors of Parkinson’s diseaseGBAMAPTMC1RADH1CADH4HLAATXN2ATXN3TBPATXN8OSNR4A2

Genes (8): PLA2G6 PARK7 ATP13A2 TAF1 FBXO7 PINK1 SYNJ1 DNAJC6
Column: fnins-12-00612.nxml--Mutation_site_in
Caption: Table **3**  Susceptibility factors of Parkinson’s diseaseGBAMAPTMC1RADH1CADH4HLAATXN2ATXN3TBPATXN8OSNR4A2

Genes (9): GIGYF2 LRRK2 UCHL1 SNCA HTRA2 DNAJC13 SPR EIF4G1 VPS35
Column: fnins-12-00612.nxml--Mutation_site
Caption: Table **3**  Susceptibility factors of Parkinson’s diseaseGBAMAPTMC1RADH1CADH4HLAATXN2ATXN3TBPATXN8OSNR4A2

Genes (9): NR4A2 TBP ATXN3 GBA1 ATXN2 ADH4 ADH1C MAPT MC1R
Column: fnins-12-00612.nxml--Involved_gene
Caption: Table **3**  Susceptibility factors of Parkinson’s diseaseGBAMAPTMC1RADH1CADH4HLAATXN2ATXN3TBPATXN8OSNR4A2

Paper: PMC6125353
